Gene lists read by software from the paper's tables and supplementary files (Rummagene). Names were converted to human gene symbols, whatever the organism studied; row order is not kept.

Genes (24): UBB IFI44 IFIT3 TNF IFIT2 PSMA4 IFIT1 OASL CDC25A IFI27 MX1 DDX60 PSMD7 IFIH1 PSMC4 IFI16 MAD2L1 IFI35 IFI6 PSMB8 RIGI PSMB9 CDK1 PSMD10
Column: 12885_2021_Article_8166.nxml--Gene_symbol
Caption: DEGs together constituted a complex multi-center interaction network map, which contained 379 nodes and **1**  24 hub genes of GSE58470 and GSE45553MX1IFIT1IFIT2OASLIFIT3DDX58IFIH1DDX60IFI44IFI35IFI6IFI27IFI16PSMB8UBBPSMB9PSMC4PSMA4PSMD7PSMD10CDK1MAD2L1CDC25ATNF

Paper: PMC8063430
